Gene lists read by software from the paper's tables and supplementary files (Rummagene). Names were converted to human gene symbols, whatever the organism studied; row order is not kept.

Genes (8): ACTB ENO1 GPI HK2 LDHA PGK1 SLC2A1 TPI1
Column: sigtrans201635.nxml--Genes
Caption: ****ACTBGLUT1GPIHK2ENO1TPI1PGK1LDHAP21

Paper: PMC5661613
